Paper: PMC12348310
Gene lists read by software from the paper's tables and supplementary files (Rummagene). Names were converted to human gene symbols, whatever the organism studied; row order is not kept.

Column: CNCR-131-e70033.nxml-TABLE_4-Conventional
Genes (10): LRP1B, NOTCH1, EGFR, NOTCH2, PBRM1, MTAP, TERT, ATM, BRAF, ARID1B

Column: CNCR-131-e70033.nxml-TABLE_4-Chondroid
Genes (10): IRF2, TP53, LRP1B, ARID1A, CSF1R, SMARCA4, BRAF, NOTCH1, ATM, EGFR

Column: CNCR-131-e70033.nxml-TABLE_4-Dedifferentiated
Genes (9): PBRM1, LRP1B, SMARCB1, TP53, TERT, MTOR, NOTCH1, EGFR, APC
